Gene lists read by software from the paper's tables and supplementary files (Rummagene). Names were converted to human gene symbols, whatever the organism studied; row order is not kept.

Genes (361): CNTRL MRAP2 CLPB TMEM132B ATP1A2 ZC3H3 SAA2 HMGCS2 PDE6A RUNX2 NCAM1 KCNH5 CEACAM20 RORA SLC6A11 FOXP2 ZNHIT6 TMC8 MOXD1 ZMIZ1 DLGAP1 RAPGEF4 C9 ASIC2 SNTG1 AFDN H6PD SEMA6A ADGRD1 LRMDA SEMA5A MAP3K20 OPCML SLC41A3 RBMS3 HSD17B7 TMPRSS4 ADGRV1 CCR5 KRTAP19-6 DISC1 VPS13B CLMP MS4A14 ZCCHC24 RXFP2 TPD52 LTBP2 GDF10 MDN1 SORL1 MRPL1 DDX10 ADAMTSL1 AFAP1L2 PARP8 TCF7L1 CCNH PSAT1 SMAD3 OR13F1 AFAP1 BCAT1 SQOR OAF NEIL3 WNT2B ADAMTS14 PLCG2 STK39 CNTNAP2 CDH13 FAM120B DOCK4 ST8SIA1 MALL NCS1 ADAM17 CACNA1A NID1 ABCB1 DPYD LDLRAD3 YBX1 PTN TBC1D2B DROSHA VPS11 CERS3 KCND3 KIRREL3 XPR1 COL19A1 KSR2 EGF ADCY8 ALPK1 C12orf42 CALCOCO1 NSMCE2 COBL HSP90AA1 SPMIP5 ARHGAP20 PPIG CFHR5 ZMAT4 FNDC3A RALGPS2 KCNB2 POLN ARHGAP22 CORIN PHF21B MTFR1 NFKB1 ETV6 MSMO1 NFATC2 IL1RN SIK2 ZNF285 DCLK1 USH2A NPRL3 PKNOX2 UBASH3B ITGB3 GREB1 NOPCHAP1 ADIPOR2 GPR158 AKAP6 TMEM108 ITGA8 LRP2 HSPG2 ATP8A2 TCF4 TMEM132E CFAP46 DAGLA FLI1 ADAM22 HAND2 OR4B1 GALNT2 PPARGC1A NCAM2 NUP133 FARP2 NEGR1 ADAR ABCA13 UBE2G1 RBFOX1 GFRA1 LRRC49 RAD54B FGD5 KLF14 CSMD1 TRIM2 SCP2 GMCL1 LATS2 OR12D2 EPB41L2 KRT6B IFT88 CDON PRNP TBC1D4 NTRK2 TRIO F13A1 ODAD4 CD300LG TMEM268 DPP10 SIAE FARS2 OSBPL1A PLEKHA7 IHH GABRG3 PRKN KANK1 TRPS1 SVIL DNAH5 GRIN2B FFAR4 ZNF385B TAFA4 ADD2 TMCC3 NRP1 MRPL37 CYFIP1 GALNT17 SYT13 SORCS1 RFX1 LZTS1 ATP8B1 PRSS55 TSPAN9 AVL9 ATE1 ITGA6 XPO6 HIVEP3 CTNNA2 SLC16A12 NR5A2 TCF20 OR6Q1 TRPC3 TACR3 BCL11A PTRH2 NRG1 CAMK1D VPS26A GNG7 FA2H CYFIP2 NAV3 ENPP6 SMARCAD1 SEZ6L PPARG LINGO2 CLRN1 TRIM44 ZBTB16 KCNAB1 PARN CRB1 HCRTR2 KIAA0930 CDH2 SCN1A ABCA12 SLC24A4 ANO10 ST6GALNAC3 KYNU ASB4 DNAJC5B LAMA2 HDLBP LCMT1 FHIT RHCG PGGT1B GRIN3A ALS2 RCAN1 MTCL1 L3MBTL4 ITGA1 CUX2 OSBP SUSD1 HS6ST3 AKT3 WT1 CAMKK2 PDE1C IL6R OR51I2 ADGRA3 CYP8B1 PRKCE SLC35F3 TIA1 HSF2BP HERC4 ARHGAP17 VTCN1 KALRN ARHGEF26 TIAM1 CHST11 ANO3 CHIA CDK14 MX1 GRIK4 FRMD3 COL4A4 ADAMTS9 NELL1 AS3MT LDHB DSCAML1 HARS2 RGS7BP DYRK1A NRXN3 HEMK2 LRP1B GRB10 GLIS3 GRID1 FBXL17 FAM114A2 CRP TMC2 DCANP1 MAGI3 EFHB AKAP13 FOXI1 PACSIN2 RPTOR TMEM132D PRAM1 CACNG2 TUT7 CEACAM7 PARVG ATP6V1C1 CDH19 DOP1B ANGPT1 CADM1 FNDC3B CLIC6 UMODL1 BCL2L1 BAZ2B TFG ADAMTS2 GABRB2 CHD7 DELE1 PDE4D HOMER1 C8B LXN DSCAM CNTN6 SORCS3 C5 ZNF202 XKR4 GPR63 FAM107B UXS1 TTC17 GGT1 OR6C75 CLINT1 MACROD2 CTSB MED31 GAS7 KCNIP1
Column: 1753-6561-3-S7-S4-S1.xls-Sheet1-Unnamed_2
Caption: The simulation model is depicted in Figure **1**  Additional file 1Heritability targets and other characteristics for each polygene affecting HDL  Click here for file

Genes (9): LPL ABCA1 LRPAP1 APOA5 SLC5A4 LIPC LRP5 CYP2B6 LRP1
Column: 1753-6561-3-S7-S4.nxml--Gene
Caption: combinations simultaneously. The identity and effects of the major genes are documented in Table **2**  Summary characteristics of the major genes and polygenes for traits HDL, LDL, and TGaABCA1CYP2B7P1LIPCLPLCYP2B6LRPAP1LRP1LRP5LPL × NFKB1SLC5A4APOA5

Genes (382): BAZ2B ROR1 GLI2 SCP2 ADCY8 ADAMTSL1 ACOT11 GRID1 SDK1 ADGRA3 LINGO2 NUP133 ZMAT4 MOXD1 CYP3A4 HDAC9 WDR70 DNAH9 ALPK1 MAGI2 ZBTB16 SENP6 NR2C1 KCNAB1 NRG1 ABCA12 HSP90AA1 SPMIP5 SPAST CYP2C8 ANGPT1 PSMB2 CSMD2 PRKAB2 PI4K2A LUZP1 AKT3 KDM4C GREB1 UFSP2 PAX3 PPP1R12A DPYD POU2F1 TRIM22 MYOCD GALNT15 KANK1 EGF OPCML PCDH7 PLEKHA7 CXCR4 SAA2 CCDC13 PLXDC2 MANBA VPS11 EIF3E GRIN3A MMEL1 NPAS3 TSPAN9 ZCCHC24 SVIL RPF2 ADH1B PACSIN2 OR6Y1 FNDC3A COL26A1 GALNT1 TUBGCP6 GALNT2 RAB30 CYP3A43 KAT6B AKAP13 MCPH1 GPC5 ESRRG TMEM268 HIVEP3 PPP2R2B LRRC20 GRIK4 ACSS2 DMRT1 OR1J2 HERC4 DCANP1 SCARB2 EXOC2 ZNF202 ACOXL ALS2 FA2H AK8 DLG2 CDC42 CAMSAP2 CYP3A5 FOXP2 PRKCB NHLH1 SCN1A DGKB OSBP WWOX CFHR5 ADAM17 SYT13 MYO1E KCNMA1 CYP2S1 TMEM108 CLEC16A CRB1 ASTN2 PSEN1 GPR63 CACNG5 TMC2 SIK2 DOCK2 TGFB2 PRNP LILRA2 CYTIP SNCA TRAFD1 IVL SAXO1 YBX3 ZMIZ1 ASIC2 FOXI1 IFT88 ACCS ARHGEF26 LRP2 GALK2 NADSYN1 COL21A1 ITIH5 MAP3K20 SORCS2 NRP1 TCF20 ACTL8 CD302 RBFOX1 AVL9 CCDC3 TAOK3 HYDIN XPR1 PLD5 GNAI2 PRKACB FSHB HS6ST3 TCF7L1 ZFPM2 ASH2L PLCG2 CDH19 POLN TBC1D4 RSRC1 ANKRA2 MYO16 MITF REEP5 EYA3 ETV6 RPL9 SLC24A3 SH3RF1 PEPD XPO6 TRIM44 LRRK2 CCR5 GRB10 LATS2 TACC2 HCRTR2 ST6GALNAC3 CYP2F1 SCG5 CLPB ZFAND3 ITGB3 LRRC8B TMC8 ABTB2 LRBA SEMA5A CYP4A22 SV2B TMPRSS9 FHIT SYNJ2BP TPD52 MTCL1 MED30 CD44 MDN1 KIRREL3 CDH13 SS18L1 DGKI IFI27L2 SLC8A3 OAF DCAF6 MLLT1 CACNA1A PLEKHG1 PRKG1 KCMF1 PSMB7 GALC LIMA1 HARS2 ITGA6 FAM81A GALNT18 ICMT NOX5 SYNPO2L UBR4 CHST11 ARHGAP20 AOPEP BNC2 CLYBL NSMCE2 RAB3C CNTNAP2 PLEKHA5 NCAM2 FMNL2 NENF ANO5 C9 TBC1D2 CYP11B1 MORC1 EPB41L2 PDE4D PHACTR1 PPARG LIPC OR52N4 ARB2A BTBD9 CSMD1 HEMK2 SUCLG2 TLR10 CYP8B1 CDON ADAMTS14 DICER1 KCNS3 CERKL FERMT1 ITGA4 ELSPBP1 PDE1C NEGR1 LOXL4 PSAT1 ZBTB8A CUBN MRTFA OR13F1 BARD1 SLC35F3 GPD2 PCOLCE2 KIAA0930 CUX2 GABRG3 DSCAM GALNT17 SAMD8 ANO3 SHOC2 SPAG16 PTRH2 IL6R TRPM3 KCNE3 TACR3 MTCL3 SLC2A9 VPS13B ADAMTS9 RORA SLC7A11 BCL2L1 ITGB1 CDK14 GLIS3 F11R ATP8A2 ST3GAL1 SLC27A1 TRIO DRC11 TMEM132D IL9 ITGAV CADPS FAM107B ATP8B1 NCALD PRKAG2 ATE1 HOMER1 SH3BP5L GPR158 ABCB4 PHF21B MYO1D VAC14 TIPRL IRF2 CFAP46 DELE1 OR4K2 EPS8L1 SQOR TRIM2 OR1B1 SMARCAD1 CEACAM7 HTR3B PRSS55 CYP2A6 GAREM1 FBXL17 CD4 PRMT3 GALNT4 PTPRM CYFIP1 ASB3 CADM1 MGAT4C ZNHIT6 H6PD XKR4 SYT14 POU6F2 CHST9 SUSD1 OR4B1 OTUB2 UBE2G1 DAB1 SLC6A11 PLXNC1 ERI3 KBTBD12 BCAT1 EPAS1 NFIA STK39 L3MBTL4 TBC1D2B NPY CYP2A7 LRP1B PDE6A SEZ6L WT1 SLC9A9 MAML2
Column: 1753-6561-3-S7-S4-S2.xls-Sheet1-Unnamed_2
Caption: combinations simultaneously. The identity and effects of the major genes are documented in Table **2**  Additional file 2Heritability targets and other characteristics for each polygene affecting LDL  Click here for file

Genes (363): BCAT1 CDON SQOR ZCCHC24 MDN1 EPB41L2 ARFGAP3 TBC1D4 DROSHA STAT3 UBAC2 CALN1 SCP2 LUM TAF4 CMKLR1 WNT2B MED31 KIRREL3 PDE1C PDE6A MOB1B PLGRKT SLC28A2 CCNH GPR158 C10orf90 RYR2 RXFP2 ODAD4 TMEM108 LGR6 DISC1 FBXW4 KANK1 MICAL2 GABRG3 POLR2B B4GALNT3 DELE1 OPCML AKAP13 ITGA7 KYNU PRKN PACSIN2 ARHGAP20 ACADM FDFT1 MAGI3 USH2A ADGRL3 CDH13 NRXN3 CNTNAP5 FOXP2 SCN1A HEMK2 LCMT1 SIX2 PLD5 KCND3 METTL15 ADAM28 KLHL18 TTC39B TAFA5 SENP1 CFAP70 SORCS3 VPS11 SEMA5A AGO3 CLPB LCORL HERC4 HARS2 SLC9A9 SAA2 CHIA KCNB2 LHFPL3 CDKAL1 DNAH5 BMPER TRIM44 ADGRA3 OR12D2 RFX1 SMARCAD1 TMC8 SIK2 PRKG1 XPO6 RYR3 CYFIP1 NTRK2 GRIK4 L3MBTL4 FHIT CHST11 SCAP CSMD1 CADM1 HOMER1 FFAR4 TSPAN9 FA2H ZFPM2 EGF IL6R ERLIN1 SEMA3A CYP8B1 UBE2G1 XPR1 MS4A14 SVIL APOF OAF DDX10 SLC39A11 SYT13 DPYD DCC CUBN TAFA4 ZNHIT6 TRIO SLC6A11 PIK3C2G OR51I2 SEMA6A OR6C75 SEZ6L PTRH2 DSCAM SUSD1 NSMCE2 BCL2L1 PSAT1 GABRB2 FNDC3A HHAT SLIT3 HNRNPC ANO3 GALNT17 DSCAML1 KIAA0930 SPMIP5 XKR4 PPHLN1 BARX2 ART4 H6PD LRP2 PARD6G BABAM2 ATP8B4 RIC8B SETBP1 ASTN2 FGF12 CELF2 CNTN4 ATG2B SLC8A1 ENPP6 AP3B1 GREB1 TRIM2 DCANP1 TACR3 ATE1 GLIS3 ADGRV1 CNTRL ADAMTS14 WRN CCDC91 KRTAP5-4 GRB10 HSP90AA1 CRB1 MAP3K20 SORL1 PPP2R1A OR13F1 KLF13 CDH2 RBMS3 APOB ADAM17 ITGB3 KCNAB1 CACNA1A PLCG2 CTSB NRG1 WLS ATP8B1 ARHGEF26 PRSS55 OR52E6 EHF PARD3B TALDO1 HAND2 ALS2 KCNA1 KLK8 VRK1 ITGA6 GNAI3 CEACAM7 TCF20 FMNL2 ADAMTSL1 PDE4D MYT1L CH25H DPP10 CDH19 BCL11A ARHGAP10 SOX6 PARN TMEM132D PLEKHA7 AKT3 CPXM2 FAF1 DNHD1 BAZ2B PRNP DDR2 CELA3B MAP2 ST6GALNAC3 PRMT3 GABBR2 EFCAB11 PPARG CTSO TCF7L1 PGGT1B CLDN23 HLCS CTNNA2 C9 PRCP DPH5 UNC80 THADA LDLRAD3 NAV2 ZMIZ1 AFDN ADAMTS9 CCR5 CFAP46 NUP133 OR4B1 ABCA12 TFG POLN SCARB1 UGGT2 FBXL17 CLINT1 HK1 DCLK1 HIVEP3 ZNF100 FAM107B C12orf42 ADAMTS2 IFT88 AKAP6 WDR7 PHF21B TMCC3 MAGI2 TTC39C HTR7 AP1S3 SORCS1 PTPRR SEZ6 GALNT2 CAV1 VPS26A NEFL LHFPL6 CREB3L2 RDM1 KIAA1217 NELL1 ZBTB16 ADAMTSL3 RGSL1 CRYGN NCAM2 SLC35F3 HS6ST3 HCRTR2 FOXP1 OSBPL5 RNASE11 MOXD1 DCHS2 ITGA8 GTF3C4 NEGR1 CUX2 SRGAP1 LCE2C ASIC2 ANGPT1 RBFOX1 PPFIA2 CERS3 AVL9 LRCH1 NRP1 FOXI1 ALPK1 GNAO1 TBC1D2B CNTNAP2 MTCL1 OSBP TPD52 LRP1B VPS13B ETV6 WT1 ZNF644 ITGA11 CFHR5 ADARB2 LATS2 ADGRD1 CDC42EP3 ANO4 SGCZ CHN2 FRMD3 STK39 ADCY8 LDHB CDK14 TNIK GPR63 TMC2 THAP12 PARVG ANXA11 IPCEF1 TMEM268 CNTN5 LINGO2
Column: 1753-6561-3-S7-S4-S3.xls-Sheet1-Unnamed_2
Caption: locations, and their generating effect sizes are provided in the Additional Files 1, 2, **3**  Additional file 3Heritability targets and other characteristics for each polygene affecting TG  Click here for file

Paper: PMC2795938
